Paper: PMC7568366
Gene lists read by software from the paper's tables and supplementary files (Rummagene). Names were converted to human gene symbols, whatever the organism studied; row order is not kept.

Column: 12917_2020_2592_MOESM1_ESM.docx-1-Gene_Symbol
Caption: Eighteen piglets (Topics hybrid × Piétrain) weaned at **1**  Additional file 1
Genes (17): ACACA, ACTB, CD36, CPT1B, FASN, LPL, MYH1, MYH2, MYH4, MYH7, PNPLA2, PPARGC1A, PRKAA1, PRKAA2, TBP, TOP2B, YWHAZ
